Paper: PMC8329659 (part 1 of 4)
Gene lists read by software from the paper's tables and supplementary files (Rummagene). Names were converted to human gene symbols, whatever the organism studied; row order is not kept.

Column: DataSheet_2.xlsx-Table_S1-Unnamed_1
Caption: cell-related genes were obtained from Bindea et al. (24) and Robert L (25). ( **Table S1**)  Click here for additional data file
Genes (29): B2M, BACH2, BTLA, CCL16, CCL17, CCL5, CD1A, CD2, CD4, CD40, CD83, CD8A, CLEC4C, CMA1, CXCL10, DDX4, EVI2B, GPR146, HLA-E, IDO1, IFNG, IL12RB2, ITM2C, KLRC1, NEURL3, PDCD1, PMCH, PRF1, VSIR

Column: DataSheet_2.xlsx-Table_S1-Unnamed_2
Caption: cell-related genes were obtained from Bindea et al. (24) and Robert L (25). ( **Table S1**)  Click here for additional data file
Genes (27): BANK1, CCL22, CD19, CD1E, CD226, CD274, CD38, CD58, CD68, CXCL13, CXCR3, FAM135A, GZMA, HLA-A, HSD17B11, IFIT1, KLRF1, LAG3, LAIR2, LAMP3, MS4A2, PLAT, SELP, TBX21, TMPRSS6, TPO, VSIR

Column: DataSheet_2.xlsx-Table_S1-Unnamed_3
Caption: cell-related genes were obtained from Bindea et al. (24) and Robert L (25). ( **Table S1**)  Click here for additional data file
Genes (25): AHR, BLK, CCL1, CCND1, CD160, CD209, CD27, CD70, CD8B, CLEC5A, CTLA4, CTSC, CXCR5, DST, GZMB, HLA-C, IFIT2, IL1R2, KDM6B, LGALS9, SMAD2, TAP1, TGFBR2, THEMIS2, TPSAB1

Column: DataSheet_2.xlsx-Table_S1-Unnamed_4
Caption: cell-related genes were obtained from Bindea et al. (24) and Robert L (25). ( **Table S1**)  Click here for additional data file
Genes (19): BTLA, CCL13, CD244, CD28, CXCL10, CXCL2, CXCR6, CYBB, GLYR1, ICOSLG, IFIT3, IL3RA, LAPTM4B, LGMN, MEGF9, PDCD1LG2, STAT4, TNFRSF9, XRCC5

Column: DataSheet_2.xlsx-Table_S1-Unnamed_5
Caption: cell-related genes were obtained from Bindea et al. (24) and Robert L (25). ( **Table S1**)  Click here for additional data file
Genes (18): CCL14, CD274, CD38, CD40LG, CD79A, CXCL13, DSEL, FUCA1, GATA3, HLA-DQB1, ICOS, IRF7, MNDA, NECTIN3, PLAUR, SLAMF1, STK17B, TFRC

Column: DataSheet_2.xlsx-Table_S1-Unnamed_6
Caption: cell-related genes were obtained from Bindea et al. (24) and Robert L (25). ( **Table S1**)  Click here for additional data file
Genes (18): AIM2, CD79B, CD80, COQ10B, CTLA4, CXCL9, F5, GPNMB, HLA-DQB2, ICOS, IL12RB2, IL26, IRF8, ISG20, NLRP12, RNF145, TGFBR3, TNFSF14

Column: DataSheet_2.xlsx-Table_S1-Unnamed_7
Caption: cell-related genes were obtained from Bindea et al. (24) and Robert L (25). ( **Table S1**)  Click here for additional data file
Genes (18): CTLA4, FCRL1, GNLY, HAVCR2, HLA-DQA2, HS3ST2, IL11RA, LILRA4, LTA, MAP3K19, MMP7, MX1, NETO2, PADI4, PDCD1LG2, SLAMF1, TIGIT, TNFSF15

Column: DataSheet_2.xlsx-Table_S1-Unnamed_8
Caption: cell-related genes were obtained from Bindea et al. (24) and Robert L (25). ( **Table S1**)  Click here for additional data file
Genes (18): ADAT2, CCL11, CSF2, CTDSP1, FCRL3, GZMB, HLA-DQA1, ICAM1, KLRD1, LAG3, LGMN, MX2, PHEX, RUMY1, SELL, TIGIT, TNFRSF18, TNFSF18

Column: DataSheet_2.xlsx-Table_S1-Unnamed_9
Caption: cell-related genes were obtained from Bindea et al. (24) and Robert L (25). ( **Table S1**)  Click here for additional data file
Genes (17): CD70, CDK18, CHST2, CYP27A1, HLA-A, HVCN1, IFNG, IL4I1, IRF4, LAIR1, MMP9, MX2, PLD4, RSAD2, TNFRSF25, TNFSF4, TRANK1

Column: DataSheet_2.xlsx-Table_S1-Unnamed_10
Caption: cell-related genes were obtained from Bindea et al. (24) and Robert L (25). ( **Table S1**)  Click here for additional data file
Genes (16): ADORA1, CTLA4, CXCL9, HLA-DMA, IL12A, IL33, PRKCQ, PTCRA, RALGPS2, TIGIT, TM4SF19, TNFRSF4, TNFSF10, TNFSF8, TNFSF9, TUBA4A

Column: DataSheet_2.xlsx-Table_S1-Unnamed_11
Caption: cell-related genes were obtained from Bindea et al. (24) and Robert L (25). ( **Table S1**)  Click here for additional data file
Genes (11): ANXA1, CXCL12, FCRL5, GPR35, HLA-DOB, ICOSLG, IL12B, NFE2L3, OLFML2B, TNFRSF8, TNFSF9

Column: DataSheet_2.xlsx-Table_S1-Unnamed_12
Caption: cell-related genes were obtained from Bindea et al. (24) and Robert L (25). ( **Table S1**)  Click here for additional data file
Genes (10): CXCL10, HLA-DRB1, IRF1, KIR3DL1, LIMA1, SIRPG, SLAMF1, ST8SIA4, TLR2, TNFRSF9

Column: DataSheet_2.xlsx-Table_S1-Unnamed_13
Caption: cell-related genes were obtained from Bindea et al. (24) and Robert L (25). ( **Table S1**)  Click here for additional data file
Genes (10): BMPER, CD86, CXCR4, HFE, IL1R2, LPXN, PLA2G2D, PRF1, SCCPDH, TNFSF14

Column: DataSheet_2.xlsx-Table_S1-Unnamed_14
Caption: cell-related genes were obtained from Bindea et al. (24) and Robert L (25). ( **Table S1**)  Click here for additional data file
Genes (8): BMP8A, HLA-B, ICOS, IL10, IL2RG, ITGA2, PDCD1, STAT1

Column: DataSheet_2.xlsx-Table_S1-Unnamed_15
Caption: cell-related genes were obtained from Bindea et al. (24) and Robert L (25). ( **Table S1**)  Click here for additional data file
Genes (9): ANK3, CCL5, CXCL11, HLA-DRB5, HSDL2, LAD1, LAIR1, MX1, TBX21

Column: DataSheet_2.xlsx-Table_S1-Unnamed_16
Caption: cell-related genes were obtained from Bindea et al. (24) and Robert L (25). ( **Table S1**)  Click here for additional data file
Genes (7): DENND1B, HLA-DOA, HMOX1, HTATIP2, IL21R, LCK, TNFRSF8

Column: DataSheet_2.xlsx-Table_S1-Unnamed_17
Caption: cell-related genes were obtained from Bindea et al. (24) and Robert L (25). ( **Table S1**)  Click here for additional data file
Genes (8): CD276, FKBP1A, HLA-DPB1, IL17B, PMEL, RGS1, TNFSF15, TRAF3IP3

Column: DataSheet_2.xlsx-Table_S1-Unnamed_18
Caption: cell-related genes were obtained from Bindea et al. (24) and Robert L (25). ( **Table S1**)  Click here for additional data file
Genes (7): CD86, HLA-DRA, SEC14L2, TIGIT, TIRAP, TNFRSF14, TNFRSF9

Column: DataSheet_2.xlsx-Table_S1-Unnamed_19
Caption: cell-related genes were obtained from Bindea et al. (24) and Robert L (25). ( **Table S1**)  Click here for additional data file
Genes (7): CCR8, IDO2, IL33, ILF2, MAL, SELL, SNAP47

Column: DataSheet_2.xlsx-Table_S1-Unnamed_20
Caption: cell-related genes were obtained from Bindea et al. (24) and Robert L (25). ( **Table S1**)  Click here for additional data file
Genes (6): CD276, CX3CR1, FCRLB, LILRB1, LTA, PTGES

Column: DataSheet_2.xlsx-Table_S1-Unnamed_21
Caption: cell-related genes were obtained from Bindea et al. (24) and Robert L (25). ( **Table S1**)  Click here for additional data file
Genes (8): CCR8, CD40, DOK2, HLA-F, MNDA, SACK1G, SLC35F2, TNFRSF12A

Column: DataSheet_2.xlsx-Table_S1-Unnamed_22
Caption: cell-related genes were obtained from Bindea et al. (24) and Robert L (25). ( **Table S1**)  Click here for additional data file
Genes (7): CD6, HLA-G, IL21R, RAB34, SCARB1, TNFRSF4, TNFSF12

Column: DataSheet_2.xlsx-Table_S1-Unnamed_23
Caption: cell-related genes were obtained from Bindea et al. (24) and Robert L (25). ( **Table S1**)  Click here for additional data file
Genes (8): AHCYL1, CD14, CSF3, HLA-DMB, KMO, PAG1, SARM1, TNFSF14

Column: DataSheet_2.xlsx-Table_S1-Unnamed_24
Caption: cell-related genes were obtained from Bindea et al. (24) and Robert L (25). ( **Table S1**)  Click here for additional data file
Genes (8): BLNK, HHLA2, HLA-DPA1, LAX1, P3H4, SOCS2, TLR5, TNFSF4

Column: DataSheet_2.xlsx-Table_S1-Unnamed_25
Caption: cell-related genes were obtained from Bindea et al. (24) and Robert L (25). ( **Table S1**)  Click here for additional data file
Genes (6): BMP3, CD244, ETV7, HSD17B1, IFIT3, PLEK

Column: DataSheet_2.xlsx-Table_S1-Unnamed_26
Caption: cell-related genes were obtained from Bindea et al. (24) and Robert L (25). ( **Table S1**)  Click here for additional data file
Genes (7): BCL2L1, CD274, CX3CL1, NCOA7, PIK3CD, PLEKHH3, RETNLB

Column: DataSheet_2.xlsx-Table_S1-Unnamed_27
Caption: cell-related genes were obtained from Bindea et al. (24) and Robert L (25). ( **Table S1**)  Click here for additional data file
Genes (7): BMP5, CD24, ETV4, HAVCR2, IFIT2, RRAGB, SLAMF1

Column: DataSheet_2.xlsx-Table_S1-Unnamed_28
Caption: cell-related genes were obtained from Bindea et al. (24) and Robert L (25). ( **Table S1**)  Click here for additional data file
Genes (6): ACSL4, CD27, CXCR2, ISG15, RUNDC3A, XCL1

Column: DataSheet_2.xlsx-Table_S1-Unnamed_29
Caption: cell-related genes were obtained from Bindea et al. (24) and Robert L (25). ( **Table S1**)  Click here for additional data file
Genes (7): BTLA, CEP112, CHRNA6, GPR171, OAS2, PRDM1, TNFRSF10D

Column: DataSheet_2.xlsx-Table_S1-Unnamed_30
Caption: cell-related genes were obtained from Bindea et al. (24) and Robert L (25). ( **Table S1**)  Click here for additional data file
Genes (7): APOB, BATF, BMP2, LGALS9, PKIB, REL, XCL2

Column: DataSheet_2.xlsx-Table_S1-Unnamed_31
Caption: cell-related genes were obtained from Bindea et al. (24) and Robert L (25). ( **Table S1**)  Click here for additional data file
Genes (7): CXCL14, LAX1, OAS3, SMPDL3A, TBX21, TMIGD2, WDR35

Column: DataSheet_2.xlsx-Table_S1-Unnamed_32
Caption: cell-related genes were obtained from Bindea et al. (24) and Robert L (25). ( **Table S1**)  Click here for additional data file
Genes (6): ADORA2A, ADPRH, CCL28, CD2, CD28, CD44

Column: DataSheet_2.xlsx-Table_S1-Unnamed_33
Caption: cell-related genes were obtained from Bindea et al. (24) and Robert L (25). ( **Table S1**)  Click here for additional data file
Genes (6): CD48, CD53, CXCL3, ETV1, PPARG, TNFRSF4

Column: DataSheet_2.xlsx-Table_S1-Unnamed_34
Caption: cell-related genes were obtained from Bindea et al. (24) and Robert L (25). ( **Table S1**)  Click here for additional data file
Genes (7): ANKRD10, ATL1, BMP6, BST2, GSTT2, KLHL6, TNFRSF25

Column: DataSheet_2.xlsx-Table_S1-Unnamed_35
Caption: cell-related genes were obtained from Bindea et al. (24) and Robert L (25). ( **Table S1**)  Click here for additional data file
Genes (6): CCL21, CD274, CD40LG, LRRC9, OAS1, SLAMF6

Column: DataSheet_2.xlsx-Table_S1-Unnamed_36
Caption: cell-related genes were obtained from Bindea et al. (24) and Robert L (25). ( **Table S1**)  Click here for additional data file
Genes (7): ADORA2A, CASP1, CD40, CKB, CXCL9, NOX1, SPIC

Column: DataSheet_2.xlsx-Table_S1-Unnamed_37
Caption: cell-related genes were obtained from Bindea et al. (24) and Robert L (25). ( **Table S1**)  Click here for additional data file
Genes (6): B4GALNT1, CCL23, LY75, PLA2G2A, SIT1, VTCN1

Column: DataSheet_2.xlsx-Table_S1-Unnamed_38
Caption: cell-related genes were obtained from Bindea et al. (24) and Robert L (25). ( **Table S1**)  Click here for additional data file
Genes (7): CD160, IFIT1, IL6, INPP5J, NPTN, SUSD3, TNFRSF4

Column: DataSheet_2.xlsx-Table_S1-Unnamed_39
Caption: cell-related genes were obtained from Bindea et al. (24) and Robert L (25). ( **Table S1**)  Click here for additional data file
Genes (7): CD44, CD79A, IFITM3, MEF2C, MYO1G, SSTR3, TNFRSF18

Column: DataSheet_2.xlsx-Table_S1-Unnamed_40
Caption: cell-related genes were obtained from Bindea et al. (24) and Robert L (25). ( **Table S1**)  Click here for additional data file
Genes (7): ARSB, BCL11A, CD247, GRSF1, IL17RD, IL1RN, TNFSF18

Column: DataSheet_2.xlsx-Table_S1-Unnamed_41
Caption: cell-related genes were obtained from Bindea et al. (24) and Robert L (25). ( **Table S1**)  Click here for additional data file
Genes (6): CSF2RB, GGACT, IL17D, LCP2, TIMD4, TNFRSF18

Column: DataSheet_2.xlsx-Table_S1-Unnamed_42
Caption: cell-related genes were obtained from Bindea et al. (24) and Robert L (25). ( **Table S1**)  Click here for additional data file
Genes (6): BTNL2, CCDC69, CD3D, IL27, PDGFB, TMEM184C

Column: DataSheet_2.xlsx-Table_S1-Unnamed_43
Caption: cell-related genes were obtained from Bindea et al. (24) and Robert L (25). ( **Table S1**)  Click here for additional data file
Genes (5): ADORA2B, CCL7, CD27, NDFIP2, VSIR

Column: DataSheet_2.xlsx-Table_S1-Unnamed_44
Caption: cell-related genes were obtained from Bindea et al. (24) and Robert L (25). ( **Table S1**)  Click here for additional data file
Genes (6): CD200R1, IL1R1, SH2D1A, SPATS2, TNFSF13, ZBTB38

Column: DataSheet_2.xlsx-Table_S1-Unnamed_45
Caption: cell-related genes were obtained from Bindea et al. (24) and Robert L (25). ( **Table S1**)  Click here for additional data file
Genes (6): BCDIN3D, CXCL16, CXCR4, ERI1, FYB1, TNFSF4

Column: DataSheet_2.xlsx-Table_S1-Unnamed_47
Caption: cell-related genes were obtained from Bindea et al. (24) and Robert L (25). ( **Table S1**)  Click here for additional data file
Genes (6): ACAP1, DCBLD2, ITGAE, NAB1, NRP1, TGFB1I1

Column: DataSheet_2.xlsx-Table_S1-Unnamed_48
Caption: cell-related genes were obtained from Bindea et al. (24) and Robert L (25). ( **Table S1**)  Click here for additional data file
Genes (5): CST7, HS3ST3B1, IFNGR1, IGF2R, P2RX5

Column: DataSheet_2.xlsx-Table_S1-Unnamed_49
Caption: cell-related genes were obtained from Bindea et al. (24) and Robert L (25). ( **Table S1**)  Click here for additional data file
Genes (5): CD3G, HIC1, IL9R, LAYN, RGMB

Column: DataSheet_2.xlsx-Table_S1-Unnamed_50
Caption: cell-related genes were obtained from Bindea et al. (24) and Robert L (25). ( **Table S1**)  Click here for additional data file
Genes (5): IL1RAPL1, IL2RB, JAK1, LIX1, SLC6A4

Column: DataSheet_2.xlsx-Table_S1-Unnamed_51
Caption: cell-related genes were obtained from Bindea et al. (24) and Robert L (25). ( **Table S1**)  Click here for additional data file
Genes (5): CD3E, EVI2B, IL11, RASGRP3, VDR

Column: DataSheet_2.xlsx-Table_S1-Unnamed_52
Caption: cell-related genes were obtained from Bindea et al. (24) and Robert L (25). ( **Table S1**)  Click here for additional data file
Genes (5): BIN1, CCL1, CSF1, FCRL3, LEPROT

Column: DataSheet_2.xlsx-Table_S1-Unnamed_54
Caption: cell-related genes were obtained from Bindea et al. (24) and Robert L (25). ( **Table S1**)  Click here for additional data file
Genes (5): CWC25, IL25, ITK, PCDHGA12, PTPRJ

Column: DataSheet_2.xlsx-Table_S1-Unnamed_55
Caption: cell-related genes were obtained from Bindea et al. (24) and Robert L (25). ( **Table S1**)  Click here for additional data file
Genes (5): IKZF2, PLEKHM1, SNCAIP, TCL1A, TNFRSF4

Column: DataSheet_2.xlsx-Table_S1-Unnamed_56
Caption: cell-related genes were obtained from Bindea et al. (24) and Robert L (25). ( **Table S1**)  Click here for additional data file
Genes (5): ACE, CSF1, CYBB, IL18, PSAT1

Column: DataSheet_2.xlsx-Table_S1-Unnamed_57
Caption: cell-related genes were obtained from Bindea et al. (24) and Robert L (25). ( **Table S1**)  Click here for additional data file
Genes (5): CSF2RB, ENTPD1, GPRC5C, ILF3, NRAP

Column: DataSheet_2.xlsx-Table_S1-Unnamed_58
Caption: cell-related genes were obtained from Bindea et al. (24) and Robert L (25). ( **Table S1**)  Click here for additional data file
Genes (5): CCL20, CD300A, IKZF1, NANOS1, TNFRSF18

Column: DataSheet_2.xlsx-Table_S1-Unnamed_59
Caption: cell-related genes were obtained from Bindea et al. (24) and Robert L (25). ( **Table S1**)  Click here for additional data file
Genes (5): NCF4, OPTN, SYNGR2, TMT1A, TNFRSF12A

Column: DataSheet_2.xlsx-Table_S1-Unnamed_61
Caption: cell-related genes were obtained from Bindea et al. (24) and Robert L (25). ( **Table S1**)  Click here for additional data file
Genes (5): CCR2, CXCL13, CYRIA, PKP4, SSH1

Column: DataSheet_2.xlsx-Table_S1-Unnamed_64
Caption: cell-related genes were obtained from Bindea et al. (24) and Robert L (25). ( **Table S1**)  Click here for additional data file
Genes (5): ACP5, IL6R, LGR4, NCKAP1L, PRKCH

Column: DataSheet_2.xlsx-Table_S1-Unnamed_67
Caption: cell-related genes were obtained from Bindea et al. (24) and Robert L (25). ( **Table S1**)  Click here for additional data file
Genes (5): CD177, CD28, IL1RAPL2, NINL, STON2

Column: DataSheet_2.xlsx-Table_S1-Unnamed_70
Caption: cell-related genes were obtained from Bindea et al. (24) and Robert L (25). ( **Table S1**)  Click here for additional data file
Genes (5): CCL24, JAG2, LY9, MAGEH1, PFN2

Column: DataSheet_2.xlsx-Table_S2-Unnamed_1
Caption: cell-related genes were obtained from Bindea et al. (24) and Robert L (25). ( **Table S1**)  Click here for additional data file
Genes (30): AKR1C1, ALKBH2, ANGPTL4, ARCN1, C2, CASP3, CASP9, CCNH, CD274, CDH16, CDKN1A, COL3A1, CXCL10, CYP17A1, CYP2C9, DNA2, EXO1, FADS1, HPRT1, IL4R, JUNB, MAPK8, MX1, PARP2, PGK1, SOCS2, STAT1, TGFBR1, UNG, VCAN

Column: DataSheet_2.xlsx-Table_S2-Unnamed_2
Caption: cell-related genes were obtained from Bindea et al. (24) and Robert L (25). ( **Table S1**)  Click here for additional data file
Genes (26): AKR1C2, ALDOA, BTG2, C1S, CASP9, CCL2, CISH, COL5A2, CXCL2, CYP11A1, CYP2D6, DDIT4, IL6ST, IMPDH1, ISG15, ITGA2, PARP3, PDCD1LG2, PDK1, PIK3R3, POSTN, RAF1, SMAD7, SMUG1, SPTBN2, TMED10

Column: DataSheet_2.xlsx-Table_S2-Unnamed_3
Caption: cell-related genes were obtained from Bindea et al. (24) and Robert L (25). ( **Table S1**)  Click here for additional data file
Genes (27): AKR1C3, ATF3, CALR, CCL5, CFB, COL5A1, COPB2, CTLA4, CYP3A4, DFFA, ENO1, FGFR3, FSTL1, GBE1, GRB2, IFIT1, IMPDH2, MBD4, MDM2, OAS1, PIM1, POLD3, PRKCB, SPRY2, STAT1, STS, TGFB1

Column: DataSheet_2.xlsx-Table_S2-Unnamed_4
Caption: cell-related genes were obtained from Bindea et al. (24) and Robert L (25). ( **Table S1**)  Click here for additional data file
Genes (27): AKR1C4, C1R, CASP7, CCNG1, FBN1, FMO1, FPR1, GMPS, HBEGF, HK2, IFIT3, IL1R1, IL2RA, LRPAP1, MX1, NFKBIA, NFKBIB, NOS1, OGG1, PARP1, PDCD1, PFKL, PRKCA, RAB14, SMURF2, SULT2B1, TPI1

Column: DataSheet_2.xlsx-Table_S2-Unnamed_5
Caption: cell-related genes were obtained from Bindea et al. (24) and Robert L (25). ( **Table S1**)  Click here for additional data file
Genes (27): AKR1D1, ALDOA, ATP7A, CCL20, CFLAR, COL1A1, CSF2RB, CYP21A2, FAS, FMO2, IFI44, IFIT3, LAG3, MAP2K6, MUTYH, PARP4, PDE6B, PFKP, PGK1, PPP3R2, RBP4, SERPINE1, SMURF1, STC1, TNFAIP3, TNFRSF4, TPMT

Column: DataSheet_2.xlsx-Table_S2-Unnamed_6
Caption: cell-related genes were obtained from Bindea et al. (24) and Robert L (25). ( **Table S1**)  Click here for additional data file
Genes (26): BIRC3, BMPR2, COMT, COPB1, ENO2, ERO1A, FEN1, FMO5, FN1, HAVCR2, HSD11B1, HSD3B1, IFI35, IL1A, LPL, MAPK9, MMP14, NTHL1, PPP3CC, PTGS2, SIDT1, SLC7A5, SOCS1, SOCS3, TOB1, XDH

Column: DataSheet_2.xlsx-Table_S2-Unnamed_7
Caption: cell-related genes were obtained from Bindea et al. (24) and Robert L (25). ( **Table S1**)  Click here for additional data file
Genes (26): AKT1, ALDOB, COL6A3, CTSC, CXCL1, CXCL8, CYP11A1, ETV4, FMO3, GADD45A, HSD3B2, IRF7, ITPA, LAMP2, MPG, NTF3, PGM1, PMAIP1, PPP3R1, SERPING1, SKIL, SMUG1, STAT3, TIGIT, TNFRSF9, VEGFA

Column: DataSheet_2.xlsx-Table_S2-Unnamed_8
Caption: cell-related genes were obtained from Bindea et al. (24) and Robert L (25). ( **Table S1**)  Click here for additional data file
Genes (26): ACSL3, CASP8, CCL7, CES1, CTSL, CYP11B1, EGFR, FMO4, GLRX, IER3, IFIT2, MAPK1, NDRG1, NEIL1, NEIL2, OSMR, PF4, PHLDA3, RSAD2, SCN10A, SERPINE1, SH2D2A, SKI, SRD5A1, VEGFA, XBP1

Column: DataSheet_2.xlsx-Table_S2-Unnamed_9
Caption: cell-related genes were obtained from Bindea et al. (24) and Robert L (25). ( **Table S1**)  Click here for additional data file
Genes (26): ACVR1, APEX2, CCL22, CD83, CES2, COL1A2, CYP11B2, CYP2C19, DUSP6, F5, HK2, IFI44L, IGF2R, IL2RG, JUN, MXI1, NEIL2, OAS2, PLA2G3, PLCG1, RRAGD, SLC1A5, SRD5A2, TAP1, TAS2R4, THBD

Column: DataSheet_2.xlsx-Table_S2-Unnamed_10
Caption: cell-related genes were obtained from Bindea et al. (24) and Robert L (25). ( **Table S1**)  Click here for additional data file
Genes (26): ALDOC, BCL2L11, CCL20, CDKN2B, COL4A1, COPE, CXCL11, CYP17A1, CYP2B6, DTNB, FGFR1, HK2, IFITM1, IFNGR1, M6PR, MMP13, NEIL3, PKM, PMEPA1, POLL, SCG5, SPHK1, SRD5A3, TAP1, TRIB3, UGT2A1

Column: DataSheet_2.xlsx-Table_S2-Unnamed_11
Caption: cell-related genes were obtained from Bindea et al. (24) and Robert L (25). ( **Table S1**)  Click here for additional data file
Genes (26): AKR1C2, APEX1, BAD, CCR7, COL4A2, CXCL3, CYP19A1, CYP3A5, EIF2AK2, ETV5, F7, GPI, GSK3B, HK2, HMGB1, HTR1D, IFI27, MCL1, NCOR2, PHLDA1, PPT1, SFN, TFRC, TNFRSF21, TYK2, UGT2A3

Column: DataSheet_2.xlsx-Table_S2-Unnamed_12
Caption: cell-related genes were obtained from Bindea et al. (24) and Robert L (25). ( **Table S1**)  Click here for additional data file
Genes (26): AKR1C3, AP3S1, APEX1, APEX2, CCND2, CTSS, CYP1A1, DDIT3, EDN1, GSTA5, IL13RA1, IL1B, IL2RB, IRF9, ITGB2, LDHA, MAFF, MAP2K3, MAST3, MXI1, PRKCG, RSAD2, SERPINE1, UGT2B17, VCAN, ZMAT3

Column: DataSheet_2.xlsx-Table_S2-Unnamed_13
Caption: cell-related genes were obtained from Bindea et al. (24) and Robert L (25). ( **Table S1**)  Click here for additional data file
Genes (26): AKT2, BET1, CD40, CDKN1A, COL5A2, CTLA4, CYP11B1, CYP1B1, DDB2, EXT1, GSTA2, IGFBP3, JMJD7-PLA2G4B, JUNB, LGMN, LIG1, LIG3, MX2, NFKB2, OASL, SLC2A1, SLC6A3, SPTAN1, TLR2, TMEM97, UGT2B11

Column: DataSheet_2.xlsx-Table_S2-Unnamed_14
Caption: cell-related genes were obtained from Bindea et al. (24) and Robert L (25). ( **Table S1**)  Click here for additional data file
Genes (26): CLCN3, CLDN8, CXCL9, CYP11B2, CYP21A2, DIABLO, EI24, EIF2AK2, GSTA4, IFNGR2, IFRD1, IRF1, ITGAV, LIG3, NFIL3, P4HA1, PLA2G6, PLG, PPBP, RAC1, SLC25A10, SMAD1, TGFBI, TNFAIP2, UGT2B28, XRCC1

Column: DataSheet_2.xlsx-Table_S2-Unnamed_15
Caption: cell-related genes were obtained from Bindea et al. (24) and Robert L (25). ( **Table S1**)  Click here for additional data file
Genes (26): ADM, AKR1D1, AP2S1, BAX, C1QA, CD83, CYP3A4, G0S2, GSTO2, GUSB, HBEGF, IFIT2, IL10RB, IL6, MPG, OAS3, PERP, PLOD2, PNKP, RAC2, RIPK1, SERPINA5, SMAD6, SPARC, TGM1, UGT1A6

Column: DataSheet_2.xlsx-Table_S2-Unnamed_16
Caption: cell-related genes were obtained from Bindea et al. (24) and Robert L (25). ( **Table S1**)  Click here for additional data file
Genes (26): AKR1C4, AKT1S1, APLF, BIK, CASP1, CLTC, CXCL10, CYP3A43, DDIT4, GABRA3, GSTM4, IKZF2, IL1B, IL6, KCNJ8, KLF6, LUM, MUTYH, P4HA2, PCDHB1, PFKFB1, PPP1R15A, PTK2, TNFSF10, TUBA4A, UGT1A4

Column: DataSheet_2.xlsx-Table_S2-Unnamed_17
Caption: cell-related genes were obtained from Bindea et al. (24) and Robert L (25). ( **Table S1**)  Click here for additional data file
Genes (26): ACTR2, AP2M1, APP, ATF3, BIRC3, CYP3A5, ENO1, GSTT2, GZMA, HSD11B1, IL10, IL1A, IL1R2, IRF8, IRF9, LAMC1, NTHL1, PARP1, PGAM1, PLA2G2E, PSAT1, TAP1, TGIF1, THRB, TLR2, UGT1A1

Column: DataSheet_2.xlsx-Table_S2-Unnamed_18
Caption: cell-related genes were obtained from Bindea et al. (24) and Robert L (25). ( **Table S1**)  Click here for additional data file
Genes (26): ADAM9, BAX, BID, BIRC3, CORO1A, CXCL10, CYP3A7, FURIN, GSTT1, HSD11B2, IL1R1, IL3RA, JAG1, LOX, OGG1, PARP2, PFKP, PLA2G10, PLAUR, PRKAR2A, PYGB, RER1, SP110, TNFRSF18, UGT1A3, YPEL1

Column: DataSheet_2.xlsx-Table_S2-Unnamed_19
Caption: cell-related genes were obtained from Bindea et al. (24) and Robert L (25). ( **Table S1**)  Click here for additional data file
Genes (25): AK4, AKR1C1, CALM3, CD69, CDKN1A, COL3A1, CYP7A1, DDX60, DHRS3, FGF9, GSTM3, IFI44, IFNAR1, KIF1B, LAMC2, LDHA, NOS3, PARP3, PC, RYR2, SESN1, SMAD3, UGT2B10, YWHAB, ZFP36

Column: DataSheet_2.xlsx-Table_S2-Unnamed_20
Caption: cell-related genes were obtained from Bindea et al. (24) and Robert L (25). ( **Table S1**)  Click here for additional data file
Genes (24): ARF1, BST2, C1QC, CCN2, CYP7B1, DCBLD2, ECM1, FAM162A, FDXR, FKBP1A, GADD45A, GDNF, HRAS, ICAM1, MAPK11, MGMT, MGST1, MTHFD2, P4HA1, POLE3, SPP1, TNFRSF1A, UBE2L6, UGT1A9

Column: DataSheet_2.xlsx-Table_S2-Unnamed_21
Caption: cell-related genes were obtained from Bindea et al. (24) and Robert L (25). ( **Table S1**)  Click here for additional data file
Genes (26): ADAM19, ALKBH2, CAMK1D, CCRL2, DDIT3, FADS2, FDX1, INHBA, JUN, MAP2K2, MAP3K7, MGST3, MYD88, NRP1, OCRL, PDK1, PFKFB3, PIDD1, PMM2, POLB, SULT1E1, TAGLN, TIMP1, UGT2B7, USP18, XAF1

Column: DataSheet_2.xlsx-Table_S2-Unnamed_22
Caption: cell-related genes were obtained from Bindea et al. (24) and Robert L (25). ( **Table S1**)  Click here for additional data file
Genes (26): ACVR1B, ALKBH3, AMBN, AQP9, BMPR1A, CDKN1B, COL7A1, DPP4, EGR3, FAM162A, FDXR, GSTP1, HSD17B1, ICA1, OLR1, PIKFYVE, PLA2G2A, POLD1, PSMB8, SAT1, SLC2A3, SP110, TFPI, UGT1A10, VEGFA, VLDLR

Column: DataSheet_2.xlsx-Table_S2-Unnamed_23
Caption: cell-related genes were obtained from Bindea et al. (24) and Robert L (25). ( **Table S1**)  Click here for additional data file
Genes (26): BNIP3L, CDKN2A, CSF3R, CTNNB1, EREG, GSTM1, HIPK2, HSD11B1, HSD17B2, IFIH1, IL1B, KLK1, LFNG, LOXL2, MON2, OASL, PDGFA, POLD2, RAC3, SDC1, TBK1, TDP1, TNF, TSPAN1, UGT1A8, WARS1

Column: DataSheet_2.xlsx-Table_S2-Unnamed_24
Caption: cell-related genes were obtained from Bindea et al. (24) and Robert L (25). ( **Table S1**)  Click here for additional data file
Genes (26): ACTR3, ADAM8, AEN, ARFGEF2, BATF3, BCL2A1, BST2, C3AR1, COL6A2, EGLN3, GSN, GSTM5, HIPK2, HSD11B2, HSD17B6, ITGB3, KLKB1, PLA2G4A, POLE, PSMB8, PTK2, SCD, SERPINA10, TDP2, TPI1, UGT1A5

Column: DataSheet_2.xlsx-Table_S2-Unnamed_25
Caption: cell-related genes were obtained from Bindea et al. (24) and Robert L (25). ( **Table S1**)  Click here for additional data file
Genes (26): ALOX12B, BHLHE40, CD59, E2F1, ERO1A, GNA15, HSD17B1, HSD17B7, IFI44L, ITGAV, KLF10, LGALS3BP, MGST2, MSH2, P4HA1, PC, POLE2, PPM1D, PPP1R15A, PTGS2, REG1A, SLCO2A1, SLPI, TMED2, TNFSF10, UGT2B15

Column: DataSheet_2.xlsx-Table_S2-Unnamed_26
Caption: cell-related genes were obtained from Bindea et al. (24) and Robert L (25). ( **Table S1**)  Click here for additional data file
Genes (26): ACTR2, ADAR, B4GALT7, BMP2, CALCB, CASP6, CMKLR1, CR2, CXCL1, FOXO3, GSTA1, HSD17B12, HSD17B8, IFITM3, KDM3A, MSH3, MYD88, NAPG, NEIL3, PGLYRP1, PLA2G5, PRKG2, PTGER2, THBS2, UGT1A7, ZC3H12A
